Paper: PMC10788622
Source: Rummagene, which extracts columns of genes from supplementary tables. Genes are given as human symbols even where the study used another organism, and not in the table's order.

Column: mmc1.docx-0-Gene_names
Genes (7): BGLAP, COL1A1, CTSK, IL10, IL6, SPARC, SPP1
